Paper: PMC7762132
Gene lists read by software from the paper's tables and supplementary files (Rummagene). Names were converted to human gene symbols, whatever the organism studied; row order is not kept.

Column: biomedicines-08-00572.nxml--Gene
Genes (5): IL6, SELE, ICAM1, GAPDH, NOX4
